Paper: PMC12287370
Source: Rummagene, which extracts columns of genes from supplementary tables. Genes are given as human symbols even where the study used another organism, and not in the table's order.

Column: 41419_2025_7884_MOESM6_ESM.xlsx-Sheet1-Unnamed_2
Genes (256): CCL4 SYNPO GPR132 SLC6A9 BCL11A NT5DC4 FOXN4 GOLGA7B IRAK3 TEKTIP1 PLK2 ITGBL1 GNB4 CHL1 ACBD7 SFTPA2 COL9A2 GRIA4 ZNF813 PTK7 PTAFR SATB2 PON1 ALPK2 RNASE6 FCMR CLEC7A PLEK RGS1 SGK1 CALHM3 TENM1 ALDH1L2 AKAP12 FCRL3 PDE4B AFAP1L2 THEMIS SMAD6 FBN2 PDCD1 PABPC1L EVA1B CLEC18B SFTPA1 ULBP2 RIMS2 SPTA1 NGFR SNTB1 VSTM2L IL6R BANK1 FAM3B PSAT1 MAT1A GNA15 B3GALT2 SMCO2 ESR1 GABRA4 CLIP2 CRIP1 CTHRC1 SMAD1 PELI2 LDB3 SYT16 LAMA2 TENT5C CCL4L2 FRMPD4 ELAPOR1 CEMIP SEPTIN3 CX3CL1 PRR5L WARS1 ANK1 FAM53B BEST1 CHAC1 KLK1 CD82 EGR2 PDIA2 GLIS3 MME NRG2 RASL10A RASGRF2 SDK2 ACTG2 FCER1A FOSB MPZL2 HBEGF NRXN2 ENOX1 SPNS3 HSPA6 CTSE CES3 RRAGD ACP3 SLC4A8 MDFIC SOX5 KLHL29 BCAR1 ENPP2 CCDC73 IFNA2 RIMS1 ABI3BP MALRD1 ASNS COL24A1 MOCOS SERPIND1 COLGALT2 GPT2 CALHM1 CMTM7 UST COL18A1 CSRNP3 HHEX ABCB9 CCND2 RAG2 NCKAP5 KCNK6 KANK2 BEST3 FEZ1 ADM2 MYCL GNAL ARHGAP24 RTN4R NRARP IL10 C3 RAG1 IL16 DEPP1 ERBB4 LGALS3 AOX1 ST8SIA6 ANXA1 TMPRSS6 TMOD2 SAXO4 NEB UPP1 ASB2 FOS RASGRP4 CD109 LILRB4 FAM114A1 AMIGO2 ITPR1 IGL CTNNA2 ADGRG1 ADGRG5 CCL3 SH3BP2 TEX14 UNC5C HHLA2 KLHL14 ITGB8 ABCA8 RARG CLDN18 TAS1R3 CYP1B1 ASB16 CXCR4 ETV3L ROR1 ATF3 TBC1D16 NLRP4 STEAP1 IPCEF1 OCA2 GPER1 RPRML CTH STK32B SLCO4C1 TRABD2A SMAD7 PYCR1 SLC17A9 PDGFRA KLHDC8B INHBE NIBAN3 CA9 ESR2 ULBP1 STING1 DMGDH LMO3 MYO5B HSPA1B CAV1 SPTB FCRL2 CCL22 LRRC4C NMNAT2 SIRPA CMKLR1 MARCHF1 GREB1 IGLL1 CTSZ UNC5B GDF15 COL2A1 BAIAP2 RCBTB2 EGR3 FAM177B ATP4A AICDA GNG2 TP53INP1 ABCA6 SOCS2 ADARB1 TMEM140 LRRC14B TFEC CD93 ZNF385C PLEKHG7 HSPA1A SSTR3 STEAP2 TNF ARMCX1 ICAM5 BCR MYRF AHR C5AR1 FXYD5 OSR2

Column: 41419_2025_7884_MOESM7_ESM.xlsx-annotation_file-Unnamed_5
Genes (225): RAF1 DAPK1 MAPK9 CHEK1 MYT1 CDK17 NR3C2 PIK3CB CDK4 NTRK1 HIPK2 BRD4 IRAK1 EPHA5 NR3C1 DCLK1 ERBB3 LIMK2 JAK3 RIPK3 ROS1 JAK1 INSR BRD2 PAK4 MAPK1 MINK1 BCR ACVR1 CDKL5 PPID CDK5 BRD3 CDK19 PSMB8 YES1 BCL2L2 MAP2K5 CSF1R EIF2AK1 AKT1 FKBP1B ROCK2 CAMK2D FGR LCK TNF PPIB MAPK13 SIK3 TNNI3K NTRK3 NTRK2 MST1R MAPK15 CSK HDAC3 TYRO3 TYK2 EPHB3 HIPK3 HDAC4 PDPK1 FKBP5 HSPB1 TEC IRAK4 KDR STK10 RIPK2 HDAC11 MAP4K4 HIPK1 KIT ARAF MAP2K2 DAPK2 HMGCR TIE1 XDH HTR2B HDAC2 FER MAP4K2 IGF1R HCK EPHA2 EGFR CDK9 EPHB6 EPHB2 CDK6 TNK1 SYK SIK1 ABL2 LARP7 ACTR3 EPHA4 FRK CDK1 BAD IARS2 FLT4 HDAC7 PTK6 PIK3CG EPHB1 JAK2 BMX CAMKK1 ATR HDAC6 MPL TAOK3 DYRK1B SF3B3 HIPK4 PLK4 FGFR1 ZAP70 ACAD10 SRC FYN MCL1 SIK2 TESK1 DDR2 RET TOP2B MAP3K20 BLK FLT1 EPHA8 HDAC10 PSMB9 DDR1 LTK PDGFRA CAMK2G HDAC1 XPO1 HMGB1 PIK3CA IRAK3 TNIK VRK2 PPP3CA BCL2 CDK8 MAPK10 MAPK14 HSP90AA1 EPHA3 BTK MAP3K19 AURKB MAK MAP4K5 HDAC5 ERBB2 CLK4 HDAC9 SLC19A1 ALK CDK7 TEK TXK MAP3K2 BRAF PTK2 ABL1 DAPK3 CSNK1A1 EPHB4 STK35 ERBB4 MYLK EPHA6 BMPR1B MAPK3 MAP4K1 PSMB5 FES AURKA EPHA1 MDM2 BCL2L1 ROCK1 PIK3C2B NR4A3 FKBP4 SLC46A1 PPIA HDAC8 DHFR CAMK2A MTOR PTK2B SRMS MAP2K1 PDGFRB MAPK12 AXL FLT3 MAPK11 MET CDK2 TSSK1B ABCB1 FKBP1A PSMB1 SLK PKMYT1 LYN ITK FOLR1 TNK2 GAK PIK3CD DYRK1A MERTK EPHX2 MAP4K3 CILK1
